Paper: PMC8865329
Source: Rummagene, which extracts columns of genes from supplementary tables. Genes are given as human symbols even where the study used another organism, and not in the table's order.

Column: KEPI_A_1890885_SM7605.xlsx-Table_S2_-_73_probes-Unnamed_1
Caption: Supplemental Material  Click here for additional data file
Genes (19): BARHL2 C16orf78 CCK CCL11 CDH4 DEFB118 DMRTA2 EGFLAM FCRL3 GABRA4 LCP2 OR10Z1 OR4D11 OR51I1 PODN PRDM14 PROKR2 TMEM132C ZNF280B

Column: KEPI_A_1890885_SM7605.xlsx-Table_S5_-_305_probes-Unnamed_1
Caption: Supplemental Material  Click here for additional data file
Genes (118): ABCA13 ADI1 AIFM2 ALDH7A1 AMOTL1 AP3B2 ARL10 BRINP2 C1orf159 C3orf18 C6orf118 CCDC28B CCNI2 CHCHD10 CHCHD3 CHRM3 CHST1 CHST11 CTNND2 CYP4F22 DLGAP2 DNAAF9 DNAH10 DSCAML1 EHD3 FAAH FAM110C FAM89A FBXL2 FOXO1 FUZ GDA GDF7 GOLGA8B GRAMD2A HCK HELZ HOXC9 IER3 IFT38 IGFBP4 IHH ITPKA KCNH8 KCNJ3 KEL KIF21B KLF12 KLHL29 LATS2 LGALS3 LMX1B MAPK4 MCUB MEGF6 MEIS1 MIXL1 MTERF1 MUC5B MYOM2 NDUFS6 NEU1 NPTX1 NT5C NTSR1 ONECUT3 OR2H1 PPP1R14C PRIMA1 PRKD1 PROX1 PTPRE PXDC1 RERG RGS6 RIMS2 RND2 RNF220 RPL39L SDC3 SEMA6B SHH SIAH3 SIPA1 SLC6A4 SLC9A9 SNTG2 SOX18 SOX21 SOX7 SRSF12 ST3GAL6 STAT4 STOX2 SYT5 TEKT3 TENM4 THBD TLL2 TMEM121 TMEM163 TMEM59L TMEM63C TNFRSF10D TRRAP TTBK1 UACA UNK UST VIPR2 VSNL1 XKR6 ZNF134 ZNF264 ZNF543 ZNF544 ZNF804B ZSCAN20
